Paper: PMC6117736
Gene lists read by software from the paper's tables and supplementary files (Rummagene). Names were converted to human gene symbols, whatever the organism studied; row order is not kept.

Column: main.nxml--Gene
Caption: least three times, independently. The primers were synthesized by Invitrogen and are shown in **Table 3**  Primer sequences for RT-PCRMEG3DNMT1DNMT3AHDAC1DNMT3BMECP2MBD2JAK2STAT3STAT5ACTBmiR-147U6
Genes (9): MECP2, MBD2, STAT3, DNMT1, JAK2, DNMT3A, ACTB, DNMT3B, HDAC1
